Paper: PMC12095639
Source: Rummagene, which extracts columns of genes from supplementary tables. Genes are given as human symbols even where the study used another organism, and not in the table's order.

Column: 41419_2025_7735_MOESM3_ESM.pdf-0-Figure_1F
Genes (5): MYH7, MYH6, GAPDH, ASB10, NPPA

Column: 41419_2025_7735_MOESM3_ESM.pdf-0-Figure_1I
Genes (7): GAPDH, ASB10, MYH6, CCN2, MYH7, NPPA, NPPB

Column: 41419_2025_7735_MOESM3_ESM.pdf-0-Figure_2A
Genes (5): GAPDH, MYH7, NPPB, ASB10, MYH6
